Gene lists read by software from the paper's tables and supplementary files (Rummagene). Names were converted to human gene symbols, whatever the organism studied; row order is not kept.

Genes (141): ACP3, ADM, ALKBH8, ANKRD11, ANKRD12, ANPEP, ANXA1, AP1AR, ARHGEF40, ARRB2, ARSD, ASGR1, ATAD1, BCL2A1, CASP4, CASP8, CCDC59, CCR6, CDKN2AIP, CELF1, CHST15, CIRBP, CLEC2B, CLN8, CNST, CPD, CXCL16, DDIT3, DECR1, DHX29, DIAPH1, FAM3C, FBXO21, FCRL3, FFAR2, FLOT1, FOS, FTH1, G0S2, GNPTAB, GPR18, GSK3B, GTF2H3, H2AZ2, HACD4, HELB, HM13, IKZF2, IKZF3, IL1RN, INSIG1, INTS13, IVD, KCTD12, KDM2A, KLF13, KLHL7, LILRB2, LY96, MAP3K1, MAT2A, MIDN, MRI1, NEMF, NFKBIA, NR4A2, NTNG2, NUP214, NUP43, OSTM1, PABPC1, PCYOX1, PIK3CG, PLAUR, PLEKHA1, PPP2R5E, PRKACB, PRMT2, PTAFR, PTPRC, RAB8B, RAD1, RALB, RASA2, RASSF5, RCC2, RERE, RILP, RIT1, RNF13, RNGTT, RPL26, RPS27L, RRP12, RYK, S1PR1, SAT1, SETD6, SF3B1, SFMBT1, SIRPA, SLC12A6, SLC38A1, SLFN5, SNRK, SNX30, SP140, SPATA13, SRGN, TBC1D23, TBL1XR1, TCF4, TGFBR2, THAP6, TIA1, TIMM23B, TIMP2, TMEM168, TMEM38B, TNFRSF10B, TNFSF13B, TREM1, TRIM23, TSEN34, TUBA1A, TUBB4B, TXK, USP16, USP48, VAMP5, YAF2, ZBED1, ZBTB38, ZFP36, ZFP82, ZKSCAN1, ZNF101, ZNF124, ZNF148, ZNF267, ZNF33A
Column: 12859_2015_848_MOESM5_ESM.xlsx-final_sig_file_1438249961-Additional_file_5_-_GO_enrichment_of_genes_differentially_expressed_in_LTBI_relative_to_TB; 12859_2015_848_MOESM5_ESM.xlsx-final_sig_file_1438249961-Unnamed_2

Genes (140): ACP3, ADM, ALKBH8, ANKRD11, ANKRD12, ANPEP, ANXA1, AP1AR, ARHGEF40, ARRB2, ARSD, ASGR1, ATAD1, BCL2A1, CASP4, CASP8, CCDC59, CCR6, CDKN2AIP, CELF1, CHST15, CIRBP, CLEC2B, CLN8, CNST, CPD, CXCL16, DDIT3, DECR1, DHX29, DIAPH1, FAM3C, FBXO21, FCRL3, FFAR2, FLOT1, FOS, FTH1, G0S2, GNPTAB, GPR18, GSK3B, GTF2H3, H2AZ2, HACD4, HELB, HM13, IKZF2, IKZF3, IL1RN, INSIG1, INTS13, IVD, KCTD12, KDM2A, KLF13, KLHL7, LILRB2, LY96, MAP3K1, MAT2A, MIDN, MRI1, NEMF, NFKBIA, NR4A2, NTNG2, NUP214, NUP43, OSTM1, PABPC1, PCYOX1, PIK3CG, PLAUR, PLEKHA1, PPP2R5E, PRKACB, PRMT2, PTAFR, PTPRC, RAB8B, RAD1, RALB, RASA2, RCC2, RERE, RILP, RIT1, RNF13, RNGTT, RPL26, RPS27L, RRP12, RYK, S1PR1, SAT1, SETD6, SF3B1, SFMBT1, SIRPA, SLC12A6, SLC38A1, SLFN5, SNRK, SNX30, SP140, SPATA13, SRGN, TBC1D23, TBL1XR1, TCF4, TGFBR2, THAP6, TIA1, TIMM23B, TIMP2, TMEM168, TMEM38B, TNFRSF10B, TNFSF13B, TREM1, TRIM23, TSEN34, TUBA1A, TUBB4B, TXK, USP16, USP48, VAMP5, YAF2, ZBED1, ZBTB38, ZFP36, ZFP82, ZKSCAN1, ZNF101, ZNF124, ZNF148, ZNF267, ZNF33A
Column: 12859_2015_848_MOESM5_ESM.xlsx-final_sig_file_1438249961-Unnamed_5

Genes (177): ABCB1, ABLIM1, ACSL1, ADAM28, ADGRG1, ADM, AFF3, AKR1C3, ANKRD11, ANPEP, AP1AR, APBA2, APBB1, AQP9, ARL4C, ARMS2, ATP10A, ATP6V0E2, ATP8B2, BANK1, BBS4, BLNK, BTLA, BUB3, CARD11, CASP8, CCR2, CCR6, CCR7, CD160, CD27, CDA, CDKN2AIP, CELF1, CLEC2D, CLEC4C, CLIC3, CTSW, CXXC5, DGKE, DIAPH1, DOCK9, DSC2, DYRK2, EID3, EPS15, ETS1, F5, FAIM, FASLG, FCMR, FCRL1, FCRL2, FCRL3, FEZ1, FLT1, FOXP1, GPR18, GRAP, GTF2H3, HIC1, HLA-DOB, HMGA2, HS3ST3B1, HSP90AA1, IKZF2, IKZF3, IL23A, IL2RB, IL7R, ITGA6, ITK, KLF12, KLF7, KLHL7, KLRB1, KLRC1, KLRF1, LBH, LDLRAP1, LRRK2, LRRN3, LTBP3, LY9, LY96, MAP3K1, MATK, MBNL1, MS4A1, MYBL1, MYC, NCAM1, NECTIN2, NEIL1, NELL2, NFX1, NMT2, NR1D2, NUP43, P2RX5, P2RY10, PABPC1, PASK, PER3, PHF6, PIK3IP1, PLEKHA1, PLEKHF1, PNN, POLH, PPP2R5E, PRF1, PRKACB, PRKCH, PRMT2, PTGDR, PTGER4, PTPRCAP, PTPRS, RAB8B, RALGPS2, RASA2, RASSF5, RBMX, RHOH, RINT1, RRAS2, RYK, S1PR1, S1PR5, SCP2, SERPINF1, SERPING1, SETD6, SFMBT1, SH2D1B, SH3YL1, SIRPA, SKAP1, SLC25A37, SLC25A4, SLC38A1, SNRK, SPIB, SPOCK2, SPON2, SYTL2, TBX21, TCF4, TGFBR2, TIAM1, TLR4, TMIGD2, TMSB15B, TNFSF13B, TRAF4, TRAF5, TREM1, TXK, USP28, UTRN, VAMP5, XAF1, YPEL1, YTHDF2, ZAP70, ZBTB38, ZFP64, ZFP82, ZKSCAN1, ZMYND11, ZNF107, ZNF419, ZNF548, ZNF551, ZNF573, ZNF800
Column: 12859_2015_848_MOESM4_ESM.xlsx-final_sig_file_1438248701-Additional_file_4_-_GO_enrichment_of_genes_differentially_expressed_in_TB_relative_to_healthy_controls; 12859_2015_848_MOESM4_ESM.xlsx-final_sig_file_1438248701-Unnamed_2

Genes (175): ABCB1, ABLIM1, ACSL1, ADAM28, ADGRG1, ADM, AFF3, AKR1C3, ANKRD11, ANPEP, AP1AR, APBA2, APBB1, AQP9, ARL4C, ARMS2, ATP10A, ATP6V0E2, ATP8B2, BANK1, BBS4, BLNK, BTLA, BUB3, CARD11, CASP8, CCR2, CCR6, CCR7, CD160, CD27, CDA, CDKN2AIP, CELF1, CLEC2D, CLEC4C, CLIC3, CTSW, CXXC5, DGKE, DIAPH1, DOCK9, DSC2, DYRK2, EID3, EPS15, ETS1, F5, FAIM, FASLG, FCMR, FCRL1, FCRL2, FCRL3, FEZ1, FLT1, FOXP1, GPR18, GRAP, GTF2H3, HIC1, HLA-DOB, HMGA2, HS3ST3B1, HSP90AA1, IKZF2, IKZF3, IL23A, IL2RB, IL7R, ITGA6, ITK, KLF12, KLF7, KLHL7, KLRB1, KLRC1, KLRF1, LBH, LDLRAP1, LRRK2, LRRN3, LTBP3, LY9, LY96, MAP3K1, MATK, MBNL1, MS4A1, MYBL1, MYC, NCAM1, NECTIN2, NEIL1, NELL2, NFX1, NMT2, NR1D2, NUP43, P2RY10, PABPC1, PASK, PER3, PHF6, PIK3IP1, PLEKHA1, PLEKHF1, PNN, POLH, PPP2R5E, PRF1, PRKACB, PRKCH, PRMT2, PTGDR, PTGER4, PTPRCAP, PTPRS, RAB8B, RALGPS2, RASA2, RBMX, RHOH, RINT1, RRAS2, RYK, S1PR1, S1PR5, SCP2, SEPTIN1, SEPTIN6, SERPINF1, SERPING1, SETD6, SFMBT1, SH2D1B, SH3YL1, SIRPA, SKAP1, SLC25A37, SLC25A4, SLC38A1, SNRK, SPOCK2, SPON2, SYTL2, TBX21, TCF4, TGFBR2, TIAM1, TLR4, TMIGD2, TMSB15B, TNFSF13B, TRAF4, TRAF5, TREM1, TXK, USP28, UTRN, VAMP5, XAF1, YPEL1, YTHDF2, ZAP70, ZBTB38, ZFP64, ZFP82, ZKSCAN1, ZNF107, ZNF419, ZNF548, ZNF551, ZNF573, ZNF800
Column: 12859_2015_848_MOESM4_ESM.xlsx-final_sig_file_1438248701-Unnamed_5

Genes (106): ADM, AGPAT4, AKR1C3, APBA2, ATF3, ATF4, BCAS2, BEX5, BOD1L1, BTG1, BTG2, CAMKK2, CCDC59, CCNL1, CD69, COL11A2, CSRNP1, CXCL2, DDIT3, DHX29, DIP2A, DUSP1, DUSP2, DUSP5, DYNLL2, EAF2, EEF1A1, EGR1, EIF1, EIF4H, EIF5, ENTPD7, ETV3, FOS, FOSB, FTH1, G0S2, H3-3B, HBEGF, HIBADH, HOXB8, ID1, IER2, IER3, INTS13, ISG20, JUN, JUNB, KLF10, KLF4, KLF6, MXD1, MYLIP, NEMF, NFKBIA, NFKBIZ, NR4A1, NR4A2, NXT1, OR10P1, OR4K5, OR4X1, OR6V1, OSBPL10, OSM, OTUD1, P2RX5, PASK, PDGFRB, PDK4, PLEKHG2, PLK3, PMAIP1, POMC, PPP1R15A, PRMT2, PTPRN2, PTS, PTX3, RAB12, RESF1, RHOB, RNF103, S100B, SETD9, SIK1, SOCS3, STK11, TAF1C, TAMALIN, TECPR2, TNF, TNFSF14, TRA2B, TREM1, TRIB1, TUBB2A, TUBB6, UBB, ZBTB24, ZBTB25, ZC3H12A, ZFAND2A, ZFP36, ZNF267, ZNF414
Column: 12859_2015_848_MOESM2_ESM.xlsx-LTBI_vs_HC-Unnamed_1

Genes (249): ABCB1, ABHD17B, ABLIM1, ACSL1, ADAM28, ADGRG1, ADM, AFF3, AKR1C3, ALKBH8, ANKRD11, ANPEP, AP1AR, APBA2, APBB1, AQP9, ARL4C, ARMH1, ARMS2, ATL2, ATP10A, ATP6V0E2, ATP8B2, BACH2, BANK1, BBS4, BLNK, BTLA, BUB3, CARD11, CASP8, CCR2, CCR6, CCR7, CD160, CD27, CDA, CDKN2AIP, CELF1, CHST2, CLEC2D, CLEC4C, CLIC3, CPNE5, CTSW, CXXC5, DENND2D, DGKE, DIAPH1, DIP2A, DOCK9, DSC2, DYRK2, EEIG1, EFR3B, EID3, EPS15, ETS1, EXOG, F5, FAIM, FAM3C, FASLG, FBXO21, FCMR, FCRL1, FCRL2, FCRL3, FEZ1, FGFBP2, FLT1, FOXP1, GNPTAB, GPR18, GRAP, GTF2H3, H4C3, HACD4, HAUS3, HDDC2, HELB, HIC1, HLA-DOB, HMGA2, HS3ST3B1, HSP90AA1, IKZF2, IKZF3, IL23A, IL2RB, IL7R, ITGA6, ITK, KLF12, KLF7, KLHL3, KLHL7, KLRB1, KLRC1, KLRF1, LBH, LDLRAP1, LILRA4, LMNB1, LRRK2, LRRN3, LTBP3, LY9, LY96, MAP3K1, MAT2A, MATK, MBNL1, METTL16, MGAT4A, MRI1, MRNIP, MRPL30, MS4A1, MYBL1, MYC, NCAM1, NECTIN2, NEIL1, NELL2, NFX1, NIBAN3, NMD3, NMT2, NR1D2, NSUN5, NUP43, OCIAD2, OSBPL10, OSGEPL1, P2RX5, P2RY10, PABPC1, PAFAH2, PASK, PER3, PHF6, PHLDB3, PIK3IP1, PLEKHA1, PLEKHF1, PNN, POFUT4, POLH, POLR1A, PPM1K, PPP2R5E, PRF1, PRKACB, PRKCH, PRMT2, PRSS23, PTGDR, PTGER4, PTPRCAP, PTPRS, PTX4, RAB8B, RALGPS2, RASA2, RASSF5, RBMX, RCC2, RDH13, RETREG1, RHOH, RINL, RINT1, RNF157, RRAS2, RYK, S1PR1, S1PR5, SAMD3, SAXO6, SCP2, SECISBP2, SEL1L3, SEPTIN1, SEPTIN6, SERPINF1, SERPING1, SETD6, SF3B1, SFMBT1, SH2D1B, SH3YL1, SIRPA, SKAP1, SLC25A37, SLC25A4, SLC38A1, SLFN5, SMN1, SNRK, SPIB, SPOCK2, SPON2, SYS1, SYTL2, TBX21, TCF4, TDRD12, TGFBR2, TIAM1, TIMM23B, TKTL1, TLCD2, TLR4, TMEM156, TMEM38B, TMIGD2, TMSB15B, TNFSF13B, TRAF4, TRAF5, TREM1, TSEN54, TXK, UFM1, USP28, UTRN, VAMP5, VPS4A, WDR89, XAF1, YPEL1, YTHDF2, ZAP70, ZBED1, ZBTB20, ZBTB38, ZCCHC7, ZFP64, ZFP82, ZKSCAN1, ZMYND11, ZNF107, ZNF419, ZNF548, ZNF551, ZNF573, ZNF800, ZSCAN18
Column: 12859_2015_848_MOESM2_ESM.xlsx-TB_vs_HC-Unnamed_1

Genes (152): ABHD17B, ACP3, ADM, ALKBH8, ANKRD11, ANKRD12, ANPEP, ANXA1, AP1AR, ARHGEF40, ARMH1, ARRB2, ARSD, ASGR1, ATAD1, BCL2A1, CASP4, CASP8, CCDC59, CCR6, CDKN2AIP, CELF1, CHST15, CIRBP, CKLF, CLEC2B, CLN8, CNST, CPD, CTDSPL2, CXCL16, DDIT3, DECR1, DENND3, DHX29, DIAPH1, EIF1AY, FAM3C, FBXO21, FCRL3, FFAR2, FLOT1, FOS, FTH1, G0S2, GNPTAB, GPR18, GSK3B, GTF2H3, H2AZ2, HACD4, HELB, HM13, IKZF2, IKZF3, IL1RN, INSIG1, INTS13, IVD, KCTD12, KDM2A, KLF13, KLHL7, LILRB2, LY96, MAP3K1, MAT2A, MIDN, MRI1, NEMF, NFKBIA, NR4A2, NTNG2, NUP214, NUP43, OSTM1, PABPC1, PCYOX1, PIK3CG, PLAUR, PLEKHA1, PPP2R5E, PRKACB, PRMT2, PRMT2IP, PTAFR, PTER, PTPRC, RAB8B, RAD1, RALB, RASA2, RASSF5, RCC2, RERE, RILP, RIT1, RNF13, RNGTT, RPL26, RPS27L, RRP12, RYK, S1PR1, SAT1, SETD6, SF3B1, SFMBT1, SIRPA, SLC12A6, SLC38A1, SLFN5, SMN1, SNRK, SNX30, SP140, SPATA13, SRGN, TBC1D23, TBL1XR1, TCF4, TGFBR2, THAP6, TIA1, TIMM23B, TIMP2, TMEM168, TMEM38B, TNFRSF10B, TNFSF13B, TREM1, TRIM23, TSEN34, TUBA1A, TUBB4B, TXK, USB1, USP16, USP48, VAMP5, WDR89, YAF2, ZBED1, ZBTB38, ZFP36, ZFP82, ZKSCAN1, ZNF101, ZNF124, ZNF148, ZNF267, ZNF33A
Column: 12859_2015_848_MOESM2_ESM.xlsx-LTBI_vs_TB-Unnamed_1

Genes (37): ATF4, BTG1, BTG2, CAMKK2, COL11A2, CXCL2, DDIT3, DUSP1, DUSP2, DUSP5, EEF1A1, EIF1, EIF5, FOS, FOSB, HBEGF, ID1, JUN, JUNB, NFKBIA, NR4A1, NXT1, OR10P1, OR4K5, OR4X1, OR6V1, OSM, PDGFRB, POMC, PPP1R15A, PTPRN2, SOCS3, STK11, TNF, TNFSF14, TUBB2A, TUBB6
Column: 12859_2015_848_MOESM6_ESM.xlsx-Table_S8_LTBI_vs_HC_pathway_enr-Unnamed_2; 12859_2015_848_MOESM6_ESM.xlsx-Table_S8_LTBI_vs_HC_pathway_enr-Unnamed_5

Genes (5): ACTB, DHX29, INTS13, NEMF, PTPRC
Column: 12859_2015_848_MOESM13_ESM.xlsx-工作表1-Additional_file_13_-_RT-PCR_Primer_for_the_selected_differentially_expressed_genes

Genes (102): ADM, AGPAT4, AKR1C3, APBA2, ATF3, ATF4, BCAS2, BEX5, BOD1L1, BTG1, BTG2, CAMKK2, CCDC59, CCNL1, CD69, COL11A2, CSRNP1, CXCL2, DDIT3, DHX29, DIP2A, DUSP1, DUSP2, DUSP5, DYNLL2, EAF2, EEF1A1, EGR1, EIF1, EIF4H, EIF5, ENTPD7, ETV3, FOS, FOSB, FTH1, G0S2, H3-3B, HBEGF, HIBADH, HOXB8, ID1, IER3, INTS13, ISG20, JUN, JUNB, KLF10, KLF4, KLF6, MXD1, MYLIP, NEMF, NFKBIA, NFKBIZ, NR4A1, NR4A2, NXT1, OR10P1, OR4K5, OR4X1, OR6V1, OSBPL10, OSM, P2RX5, PASK, PDGFRB, PDK4, PLEKHG2, PLK3, PMAIP1, POMC, PPP1R15A, PRMT2, PTPRN2, PTS, PTX3, RAB12, RHOB, RNF103, S100B, SIK1, SOCS3, STK11, TAF1C, TAMALIN, TECPR2, TNF, TNFSF14, TRA2B, TREM1, TRIB1, TUBB2A, TUBB6, UBB, ZBTB24, ZBTB25, ZC3H12A, ZFAND2A, ZFP36, ZNF267, ZNF414
Column: 12859_2015_848_MOESM3_ESM.xlsx-Table_S5_LTBI_vs_HC_GO_enrichme-Additional_file_3_-_GO_enrichment_of_genes_differentially_expressed_in_LTBI_relative_to_healthy_controls; 12859_2015_848_MOESM3_ESM.xlsx-Table_S5_LTBI_vs_HC_GO_enrichme-Unnamed_2

Genes (100): ADM, AGPAT4, AKR1C3, APBA2, ATF3, ATF4, BCAS2, BEX5, BOD1L1, BTG1, BTG2, CAMKK2, CCDC59, CCNL1, CD69, COL11A2, CSRNP1, CXCL2, DDIT3, DHX29, DIP2A, DUSP1, DUSP2, DUSP5, EAF2, EEF1A1, EGR1, EIF1, EIF4H, EIF5, ENTPD7, ETV3, FOS, FOSB, FTH1, G0S2, H3-3B, HBEGF, HIBADH, HOXB8, ID1, IER3, INTS13, ISG20, JUN, JUNB, KLF10, KLF4, KLF6, MXD1, MYLIP, NEMF, NFKBIA, NFKBIZ, NR4A1, NR4A2, NXT1, OR10P1, OR4K5, OR4X1, OR6V1, OSBPL10, OSM, PASK, PDGFRB, PDK4, PLEKHG2, PLK3, PMAIP1, POMC, PPP1R15A, PRMT2, PTPRN2, PTS, PTX3, RAB12, RHOB, RNF103, S100B, SIK1, SOCS3, STK11, TAF1C, TAMALIN, TECPR2, TNF, TNFSF14, TRA2B, TREM1, TRIB1, TUBB2A, TUBB6, UBB, ZBTB24, ZBTB25, ZC3H12A, ZFAND2A, ZFP36, ZNF267, ZNF414
Column: 12859_2015_848_MOESM3_ESM.xlsx-Table_S5_LTBI_vs_HC_GO_enrichme-Unnamed_5

Genes (29): BANK1, BLNK, CARD11, CASP8, CD160, CD27, FEZ1, FLT1, GRAP, IKZF2, IKZF3, KLRC1, LTBP3, LY96, MAP3K1, NEIL1, PRF1, SIRPA, SKAP1, SLC25A37, TLR4, TNFSF13B, TRAF4, TRAF5, UFM1, USP28, VPS4A, XAF1, ZAP70
Column: 12859_2015_848_MOESM10_ESM.xlsx-final_ppi_sig_file_1438248701-Unnamed_2; 12859_2015_848_MOESM10_ESM.xlsx-final_ppi_sig_file_1438248701-Unnamed_5

Genes (36): ARRB2, CASP8, CCR6, CXCL16, DDIT3, DIAPH1, EIF1AY, FLOT1, FOS, GSK3B, LILRB2, LY96, MAP3K1, MAT2A, MRI1, NFKBIA, NUP214, NUP43, PABPC1, PIK3CG, PPP2R5E, PRKACB, PTPRC, RALB, RASA2, RASSF5, RILP, RNGTT, SIRPA, TBL1XR1, TGFBR2, TNFRSF10B, TNFSF13B, TUBA1A, TUBB4B, TXK
Column: 12859_2015_848_MOESM8_ESM.xlsx-final_sig_kegg_file_1438249961-Unnamed_2

Genes (35): ARRB2, CASP8, CCR6, CXCL16, DDIT3, DIAPH1, EIF1AY, FLOT1, FOS, GSK3B, LILRB2, LY96, MAP3K1, MAT2A, MRI1, NFKBIA, NUP214, NUP43, PABPC1, PIK3CG, PPP2R5E, PRKACB, PTPRC, RALB, RASA2, RILP, RNGTT, SIRPA, TBL1XR1, TGFBR2, TNFRSF10B, TNFSF13B, TUBA1A, TUBB4B, TXK
Column: 12859_2015_848_MOESM8_ESM.xlsx-final_sig_kegg_file_1438249961-Unnamed_5

Genes (70): ACP3, ADM, ANKRD11, ASGR1, ATAD1, CASP4, CASP8, CCR6, CIRBP, CXCL16, DDIT3, DECR1, EIF1AY, FBXO21, FFAR2, FLOT1, FOS, FTH1, GPR18, GTF2H3, H2AZ2, HELB, HM13, IKZF2, IKZF3, IL1RN, INSIG1, IVD, KDM2A, KLF13, LY96, MAP3K1, MAT2A, MRI1, NEMF, NFKBIA, NR4A2, PCYOX1, PIK3CG, PPP2R5E, PRMT2IP, PTAFR, RAB8B, RAD1, RALB, RERE, RNGTT, RRP12, S1PR1, SFMBT1, SLC12A6, SLFN5, TBC1D23, TCF4, TGFBR2, TIA1, TIMM23B, TIMP2, TMEM168, TNFSF13B, USP16, USP48, WDR89, YAF2, ZBED1, ZBTB38, ZFP82, ZKSCAN1, ZNF148, ZNF33A
Column: 12859_2015_848_MOESM11_ESM.xlsx-final_ppi_sig_file_1438249961-Unnamed_2; 12859_2015_848_MOESM11_ESM.xlsx-final_ppi_sig_file_1438249961-Unnamed_5

Genes (13): ATF3, ATF4, DDIT3, DUSP1, EGR1, FOSB, JUN, JUNB, NFKBIA, NFKBIZ, TUBB2A, TUBB6, ZC3H12A
Column: 12859_2015_848_MOESM9_ESM.xlsx-final_ppi_sig_file_1438248019-Unnamed_2; 12859_2015_848_MOESM9_ESM.xlsx-final_ppi_sig_file_1438248019-Unnamed_5

Genes (61): ABCB1, ANPEP, AQP9, ATP6V0E2, BLNK, CASP8, CCR2, CCR6, CCR7, CD27, EPS15, ETS1, EXOG, FASLG, FLT1, HLA-DOB, HSP90AA1, IL23A, IL2RB, IL7R, ITGA6, ITK, KLRC1, LDLRAP1, LILRA4, LY96, MAP3K1, MAT2A, MRI1, MS4A1, MYC, NCAM1, NECTIN2, NMD3, NUP43, P2RX5, P2RY10, PABPC1, PNN, PPP2R5E, PRF1, PRKACB, PTGDR, PTGER4, RASA2, RASSF5, RHOH, RRAS2, S1PR1, S1PR5, SH2D1B, SIRPA, TGFBR2, TIAM1, TLR4, TNFSF13B, TRAF4, TRAF5, TXK, VPS4A, ZAP70
Column: 12859_2015_848_MOESM7_ESM.xlsx-final_sig_kegg_file_1438248701-Additional_file_7_-_Pathway_enrichment_of_genes_differentially_expressed_in_TB_relative_to_healthy_controls; 12859_2015_848_MOESM7_ESM.xlsx-final_sig_kegg_file_1438248701-Unnamed_2

Genes (59): ABCB1, ANPEP, AQP9, ATP6V0E2, BLNK, CASP8, CCR2, CCR6, CCR7, CD27, EPS15, ETS1, EXOG, FASLG, FLT1, HLA-DOB, HSP90AA1, IL23A, IL2RB, IL7R, ITGA6, ITK, KLRC1, LDLRAP1, LILRA4, LY96, MAP3K1, MAT2A, MRI1, MS4A1, MYC, NCAM1, NECTIN2, NMD3, NUP43, P2RY10, PABPC1, PNN, PPP2R5E, PRF1, PRKACB, PTGDR, PTGER4, RASA2, RHOH, RRAS2, S1PR1, S1PR5, SH2D1B, SIRPA, TGFBR2, TIAM1, TLR4, TNFSF13B, TRAF4, TRAF5, TXK, VPS4A, ZAP70
Column: 12859_2015_848_MOESM7_ESM.xlsx-final_sig_kegg_file_1438248701-Unnamed_5

Paper: PMC4895247
